Source: Rummagene, which extracts columns of genes from supplementary tables. Genes are given as human symbols even where the study used another organism, and not in the table's order.

Genes (13): DLL1 DLL3 DLL4 HES1 JAG1 JAG2 LFNG MFNG NOTCH1 NOTCH2 NOTCH3 NOTCH4 RFNG
Column: v1.xml-Table_I-Unnamed_0

Paper: PMC2739737
